Paper: PMC6456299
Source: Rummagene, which extracts columns of genes from supplementary tables. Genes are given as human symbols even where the study used another organism, and not in the table's order.

Column: elife-44360-supp2.xlsx-Sheet1-Gene
Caption: to Ctrl and ATL-2 FMnr. A complete list of the genes is included in **Supplementary file 2**  Significant genes obtained by RNA-seq analysis in CD4 +T cells from ATL2 family members
Genes (290): ABCA7, ABCD1, ABCG1, ABTB2, ACTN1, ADA, ADAM12, ADGRE1, ADGRG1, ADGRG5, AEBP1, AK4, ANK1, ANK3, ANKRD55, ANTXR2, ANXA1, ANXA2, ARFGEF3, ARMH1, ATP12A, BCAT1, BICC1, C14orf132, C19orf38, C2CD4A, C3AR1, CA2, CACNA2D4, CAPG, CAVIN3, CCDC144A, CCL1, CCL20, CCL3, CCL4, CCL5, CCR1, CCR2, CCR3, CCR5, CCR6, CD151, CD226, CD38, CD7, CD93, CDC42BPA, CDK5R1, CDKN2D, CHAC1, CISH, CLIC5, CLSTN3, CMPK2, CNTLN, COL5A3, COL6A2, CRTAM, CTSH, CX3CR1, CXCL13, CXCL5, CXCR6, CYB5R2, DDIT4L, DENND5A, DLC1, DNAJB5, DSE, DUSP6, EEIG1, EMP1, ENO2, EPAS1, EPB41L3, EPHB1, EPOP, EPSTI1, ERAP2, ETV7, F2R, F5, FAM167A, FBXO32, FGFR1, FHL1, FLT4, FZD3, GABBR1, GATA3, GCLC, GCNT1, GNLY, GOLGA8B, GPC1, GPR84, GRAMD1A, GREM2, GSDMB, GSDME, GSTA4, GSTT1, GZMA, GZMB, GZMH, H1-10, HEG1, HFE, HLA-F, HMG20B, HMOX1, HOMER2, HOPX, HPGD, HRH1, IDH2, IFI44, IFI44L, IFIT1, IFIT2, IFIT3, IFITM1, IFITM3, IGF2, IGFBP3, IGSF9B, IL10, IL17A, IL18RAP, IL1R2, IL2, IL26, IL3, IL9, IRAG2, IRF7, IRF8, ISG15, ISG20, ITGA2, KANK1, KAT2B, KIF18B, KIR3DL2, KLRK1, LAIR2, LENG8, LGALS3BP, LGALS9, LGMN, LHPP, LINGO4, LRATD2, LRP5, LRRC23, LTBP4, MACC1, MAPK8IP3, MB, MB21D2, MCAM, ME1, MPP7, MPZL2, MREG, MSC, MX1, NCKAP5L, NDUFAF8, NDUFS7, NEFH, NETO2, NEXN, NFKBID, NHS, NIBAN1, NME4, NOL9, NT5E, NUCB2, OAS1, OAS3, ODAPH, ODC1, OPRL1, PALLD, PAPSS2, PARVG, PCSK7, PER1, PERP, PGGHG, PHGDH, PKIA, PLA2G4C, PLCB1, PLEK, PNPLA7, POLE4, PPFIBP1, PPIL3, PPP2R2B, PRDM1, PRKD2, PRSS21, PSMA8, PTK2, PTP4A3, PTPN13, PTPN6, QTMAN, RAB37, RASGEF1A, RCAN2, RHPN1, RIN3, RORC, RPS6KA2, RSAD2, RYR1, S100A4, SARDH, SEC31B, SERPINB6, SESN3, SH2D3C, SIGLEC12, SLC12A2, SLC16A5, SLC17A9, SLC19A2, SLC20A1, SLC41A2, SLC4A10, SLC7A11, SMAD1, SNTB1, SPATS2L, SPHK1, SPINT2, SRXN1, STBD1, STON2, STX3, STXBP5, SV2A, TCF7, TDRD1, TDRD12, TGFBR1, TGM2, TGM5, TJP2, TM6SF1, TMEM184C, TMEM273, TMIGD2, TNFRSF4, TNFRSF8, TNFRSF9, TNK2, TNS3, TOP1MT, TOR1AIP2, TOX2, TP63, TPCN1, TPRG1, TRMT6, TRPS1, TSPAN33, TTC38, TUBB2A, TWIST1, UBXN8, UCP2, USP18, VMA21, WARS1, WASHC2A, XAF1, XCL1, YBX3, ZC3H6, ZEB2, ZNF124, ZNF154, ZNF334, ZNF667
